Paper: PMC7641822 (part 2 of 2)
Gene lists read by software from the paper's tables and supplementary files (Rummagene). Names were converted to human gene symbols, whatever the organism studied; row order is not kept.

Column: 12964_2020_669_MOESM5_ESM.csv--Unnamed_0
Caption: analysed using the R-based integrated web application Differential Expression and Pathway version 0.90 (iDEP) [3**4**]  Additional file 4. Supplementary Data 4. Heatmap values for proteins ranked by SD
Genes (600): ALDH9A1, NPM1, DPYSL2, EIF2A, AHNAK, RPL14, HNRNPM, AKR1B1, TOM1, PCOLCE, COL1A1, RPS21, NCAM1, IMPDH2, RUVBL2, HSPA8, CLTC, ATP2B1, NONO, IFI16, CLIC1, RPL27, MMP2, DNAJA2, EEF1B2, ASNS, COL12A1, ATP1A1, RAD23B, RAP1B, HSPE1, HSP90B1, PLOD2, CEMIP, ITGA6, RALA, CKB, ESYT2, HSP90AB1, RPL31, GBE1, CAPZB, PSMD11, EPB41L2, TNXB, CD81, H1-3, GSN, TXNL1, EZR, SPARC, RPL10A, RPL27A, RSU1, KPNB1, MYPN, NOP10, CLTB, PXDN, MTHFD1, AP2M1, ELN, FKBP4, EIF3H, GAPDH, BAG2, MYOF, GYG1, RPS3, ANTXR2, MFGE8, YWHAE, ANP32B, NACA, RPL38, SND1, ITIH3, CDC42, DCLK1, ERP29, STRAP, LTBP2, H2BC13, GPI, EIF3G, RARS1, COL1A2, LDHA, XRCC5, EIF3I, CCT8, RHOA, ADH5, EEF1D, RPL8, RPL26, PFKP, CAMK2D, GLIPR2, RPL22, AP2B1, PRKAR1A, RPL24, KRT10, PSMA6, EIF2S2, A2M, CSDE1, SRP72, S100A13, AGRN, CHMP1B, LGALS3BP, CD44, TUBB, RPS5, CKM, CTNND1, MAP1A, ANXA1, RPL3, RPL36A, KRT1, SEPTIN7, MYBPH, SH3GLB1, EEF1A1, PSMC3, H3C15, S100A10, FN1, PSMA5, RPS14, DSTN, RPS26, FXR1, RPS23, TXNDC17, EIF3D, RPS18, HP1BP3, CFL2, CORO1C, RPL18, LUM, SNX3, PSMB7, PAFAH1B2, TRIM28, ACTN4, ACAN, RPS10, RAB5C, LAMA4, GDI2, KRT2, MFAP4, PEBP1, RPL15, STX7, RPL37A, ARPC5, ACTA1, TPI1, SNTB1, ACLY, DYNC1I2, MYO1B, YARS1, CAVIN2, COL6A3, CCN1, LAMB1, MAP4, PSMA7, PPIB, MYH8, RPL5, MYCBP, PSMC2, F10, NMT1, COPS3, ANPEP, COL3A1, RPL10, FTL, RPL18A, ACTR1A, SLC25A5, RPS27A, YWHAZ, TUBB2A, MAP7D1, TPM2, HSPG2, PSMA1, YWHAG, PABPC4, YBX3, SNRPD2, PSMC1, FBLN1, HNRNPD, CCT4, TAGLN2, RPL19, AFP, ABI3BP, STOM, AIMP2, EHD1, SRSF11, EIF5A, PAFAH1B1, TGFBI, B2M, TTN, PFN2, SPTBN1, PARK7, ARPC1A, TUBB4B, PHB1, RPL35A, GNG12, KRT9, S100A11, FARSA, PFN1, RPL13A, ATIC, RTCB, EPRS1, MYL6, ARHGEF7, PSMB5, CALU, COTL1, EIF2S3, HNRNPR, SBDS, LIMA1, RPL4, PCYOX1, SNRPD1, NUCLEOLIN, STIP1, PDIA4, RPL29, WDR1, H3C1, HNRNPA2B1, PRDX1, BSG, ITGB1, ANXA4, RECK, ANXA11, TUBB6, MVP, QDPR, NQO1, SERPINA7, LDHB, KANK1, AARS1, ITGAV, CTSB, PRSS23, EIF3E, H2BC12, HTRA1, FBL, GART, MYH9, NEB, S100A16, SYNCRIP, DYNC1H1, HNRNPUL2, PGD, MACROH2A1, GSPT1, RPS27L, SLC25A6, RPL7, XRCC6, CAVIN4, VAT1, H4C1, RPLP0, PARP1, HSPB1, ARPC1B, MYO1C, TKT, TLN1, EDIL3, RPS6, ESD, RPL32, YWHAB, RPL11, STMN1, PA2G4, ENO1, CCT7, ST13, FAM120A, PALLD, CALR, SDCBP, ACTC1, PSMD8, ACTN1, H1-5, RPS13, KRT6A, DARS1, PSMC6, ACTR3, UFM1, PGK1, PSMD13, UPF1, FUS, SERPINE2, ANXA2, DES, UBA2, RPL35, KRT5, CTSD, U2AF2, DCN, APEX1, MSN, PDCD6IP, TSLIG3A, HSPA5, HNRNPH2, AEBP1, RPS8, RAB7A, DHX9, SCAMP3, HNRNPA1, SPATS2L, TMED10, ATP1B1, RPS15, IGFBP3, UGDH, GREM1, COL4A2, GC, RUVBL1, MYL6B, EEF1G, RTN4, PPP2R1A, RPLP2, ATP6V1A, EIF3A, PLXNA1, RAB1B, FTH1, PSMD4, PSMC4, SRP14, UGP2, RPS9, YWHAQ, RPL34, RPL21, CASQ2, TOP1, TCP1, PPIA, ITGA3, RPL30, TNNT1, RAB14, NID1, RPS27, STX4, TRIM72, COL6A2, CTNNB1, RPS7, SRSF3, RPL17, CCT2, FLNA, H3-3A, CAP1, TNNI1, AIMP1, HSPD1, ALDH1A1, RAN, SNX6, KLHL41, PTGFRN, RPS20, LOXL2, CAPZA1, RPS11, TUFM, RPS24, PRDX6, MYL11, RPL28, PKM, HSPA1A, SEPTIN11, DCD, VIM, NID2, GSTP1, VPS28, HNRNPAB, CACNA2D1, RPL12, SYNE1, ANXA5, DNAJB4, VCP, NSF, NME2, CTTN, MARCKS, SKP1, RPSA, HNRNPC, SEPTIN2, TGFB1, SNAPIN, SFRP4, H2AC6, LMNA, PSMD3, MYH3, MTPN, PDIA3, HNRNPA3, NUTF2, ANXA6, LGALS1, GPX1, KRT16, NEXN, PHGDH, RPLP1, AHSG, GPC1, CTNNA1, AKAP12, TUBA4A, ALPL, PSMD12, RPS16, ATP6V1B2, HADHB, COPB1, HNRNPK, LAMC1, RPS3A, HNRNPU, BGN, SSB, TIMP2, SNU13, THBS2, ACSL1, HNRNPH1, RRBP1, CCT6A, DBI, SGCD, RPS19, RSL1D1, TNNT2, ATP2B4, H2AC20, LAMTOR2, ALCAM, RPL13, POSTN, CHMP1A, AK1, NT5E, PSMA2, PSMD10, CCT5, HAPLN1, RACK1, H2AZ1, MDH1, UNC45B, ALB, SEC31A, CCDC80, PABPC1, CTSA, EEF2, GNB1, PLS3, CCT3, KRT6B, RPL23, ABCF1, PSMD1, CAVIN1, LARS1, NAP1L1, GNAS, YWHAH, SEPTIN9, P4HB, RPS25, NAPA, CRYAB, CALD1, CPNE3, SERPINF1, DERA, VCL, AP2A1, TIMP3, NAA50, SNX2, SHMT2, RPL6, GYS1, ACTB, COPA, PLEC, YBX1, RPL9, SERPINH1, KPNA2, EIF4A1, SLC1A5, HBA1, COMP, THBS1, IQGAP1, CHMP2A, EEF1E1, HSP90AA1, PSMC5, RPS15A, HNRNPL, NES, MACF1, DPYSL3, DCTN2, UBA1, HINT1, PSMA3, ILF3, ECHS1, NPC2, C3, ALDOA, ATP6V1E1, RALY, RPS4X, KLC1, TAGLN, MIF, IARS1, BASP1, FLNC, DDX39B, ITIH2, PCMT1, VCAN, DDX17, SLC12A2, BIN1, CLIC4, SRSF4, MME, COL6A1, PSMD7, RPS2, RPL7A, KIF5B, MYBPC1, IGFBP7, FABP3, CLTA, PCBP2, RPS17, FLOT2, TUBA1A, CFL1

Column: 12964_2020_669_MOESM7_ESM.xlsx-Diff_genes_heatmap_Ten-Myo_csv-Ensembl_ID
Caption: fibroblasts (TenX) and small EVs derived from muscle fibroblasts (FibX) samples were further analysed (**6**)  Additional file 6. Supplementary Data 6. Fold change values of heatmaps from TenX-MyoX, TenX-FibX and MyoX-FibX DESeq2 analyses
Genes (230): PSMA6, CEMIP, PSMD1, EIF3I, TNNT1, HNRNPH2, EEF2, PA2G4, RPL19, F10, FBLN1, FARSA, TNXB, ITGA6, LAMB1, RPS7, LOXL2, DES, VCAN, BAG2, RPS14, SNU13, CRYAB, PFN2, FN1, STIP1, EEF1G, MFGE8, STX4, KLHL41, ALPL, LTBP2, NOP10, EPB41L2, ITIH2, HBA1, RARS1, UNC45B, COPS3, SPARC, HSP90AB1, CCN1, ILF3, PSMC5, B2M, MAP1A, KRT5, RPL11, RAN, ALCAM, GART, NAA50, DDX17, XRCC6, RPS20, EEF1E1, GC, RPL22, RUVBL1, TTN, ACLY, AP2B1, KRT2, CALD1, CAVIN2, SRP14, BGN, CCT3, TSLIG3A, PLOD2, RECK, NID2, DCN, KRT10, TUFM, SRSF3, LUM, CAPZB, RPS10, AHSG, RACK1, EIF3H, CAVIN4, PSMD3, LIMA1, RTCB, MAP7D1, COL1A1, AFP, SYNE1, DPYSL3, TGFBI, EIF2S2, ANTXR2, KRT6A, ERP29, TUBA1A, MFAP4, VPS28, COMP, DNAJB4, TNNI1, PSMA1, PABPC4, BIN1, HAPLN1, COL12A1, FLNC, EEF1D, RPS15A, CCT5, HNRNPU, GSPT1, C3, FXR1, AK1, PPP2R1A, CTSA, ESD, GARS1, COL6A3, PSMC6, NAPA, CAMK2D, PRDX6, AKR1B1, HSPG2, COL6A2, TAGLN, TOP1, TIMP2, QARS1, ESYT2, IGFBP3, SERPINE2, COL3A1, TGFB1, GYS1, BASP1, AP2A1, PSMD13, HNRNPUL2, CFL2, UGDH, AGRN, LAMC1, PSMC2, ADH5, LMNA, ARHGEF7, KIF5B, NEB, EIF3E, PSMD4, COL1A2, ALB, SEPTIN9, MYBPC1, PPIA, STRAP, STX7, AEBP1, AIMP1, CAPZA1, EHD1, NID1, PSMC3, APEX1, DYNC1I2, PABPC1, PARP1, ACSL1, NONO, LAMTOR2, SRP72, THBS1, TRIM72, COL6A1, KLC1, PRDX1, AIMP2, TXNL1, PXDN, HP1BP3, PCOLCE, EEF1A1, TIMP3, PSMC1, NACA, SPATS2L, EDIL3, ELN, NPM1, PRSS23, PAFAH1B2, MYH3, PSMD11, KRT16, CASQ2, YWHAE, HNRNPD, THBS2, CSDE1, FLNA, HNRNPL, NSF, RPL21, ALDOA, KPNB1, LAMA4, GREM1, SFRP4, SSB, SLC1A5, MMP2, IQGAP1, IFI16, ALDH9A1, MAP4, PRKAR1A, KRT9, TMED10, RPS11, ATP2B4, PTGFRN, PFN1, COPA, EIF3G, MYBPH, COL4A2

Column: 12964_2020_669_MOESM7_ESM.xlsx-Diff_genes_heatmap_Ten-Myo_csv-Symbol
Genes (227): EEF1E1, KRT6A, RUVBL1, MYBPC1, LMNA, CEMIP, EEF1G, ACSL1, COL6A3, STX4, GYS1, TRIM72, RPL19, MFAP4, AP2A1, LOXL2, XRCC6, IQGAP1, CASQ2, PSMC1, EPB41L2, COL3A1, RPS7, STIP1, TSLIG3A, EIF3H, IGFBP3, ALPL, AEBP1, FXR1, CCT3, MYH3, CAMK2D, LIMA1, ANTXR2, GREM1, PRKAR1A, CCT5, RACK1, CAPZA1, ITIH2, STX7, NACA, PFN2, PSMA6, SRP72, RPS15A, CAVIN2, HNRNPU, UNC45B, TIMP3, DES, HNRNPD, SLC1A5, PSMD13, HSPG2, ALDH9A1, GC, EEF2, KLC1, PPP2R1A, NAA50, EEF1A1, TUFM, ATP2B4, HAPLN1, KLHL41, PSMC2, PLOD2, BGN, SPARC, PSMA1, LAMTOR2, PRSS23, PAFAH1B2, FN1, RAN, TXNL1, HNRNPUL2, SERPINE2, PXDN, B2M, KIF5B, C3, GSPT1, TGFB1, NONO, PABPC4, KPNB1, NID1, KRT10, TGFBI, TIMP2, RPS10, COPA, BAG2, KRT16, GART, AFP, ELN, RTCB, SRP14, MAP4, ARHGEF7, COL1A2, RPS11, FBLN1, MAP1A, TMED10, KRT2, COPS3, PSMC5, EIF3G, DYNC1I2, COL12A1, DNAJB4, THBS2, PSMD1, CAPZB, ESD, SYNE1, LAMB1, HSP90AB1, TNXB, PRDX6, EIF3E, SRSF3, ALCAM, PFN1, RPL21, UGDH, ALDOA, ADH5, HBA1, PSMC3, PARP1, KRT9, CTSA, LAMA4, CAVIN4, EIF3I, DDX17, PPIA, COL6A2, RPL11, LAMC1, FLNC, TTN, PA2G4, FLNA, STRAP, COL4A2, MMP2, PRDX1, PSMD3, SNU13, ACLY, CCN1, PSMD4, CFL2, VCAN, VPS28, KRT5, CALD1, FARSA, MYBPH, PSMC6, PTGFRN, BIN1, PABPC1, ITGA6, COL1A1, RECK, EEF1D, RPS20, NPM1, AIMP1, BASP1, ILF3, F10, DPYSL3, PSMD11, NEB, LTBP2, EIF2S2, TOP1, THBS1, MAP7D1, TAGLN, TNNI1, SPATS2L, AKR1B1, IFI16, AGRN, NAPA, NSF, PCOLCE, COL6A1, HNRNPL, CRYAB, YWHAE, COMP, LUM, AIMP2, EDIL3, MFGE8, TNNT1, HNRNPH2, ESYT2, ALB, CSDE1, ERP29, SFRP4, APEX1, AHSG, AK1, DCN, EHD1, NID2, NOP10, TUBA1A, AP2B1, SSB, RPL22, HP1BP3, RPS14, RARS1

Column: 12964_2020_669_MOESM7_ESM.xlsx-Diff_genes_heatmap_Ten-Fib_csv-Ensembl_ID
Genes (89): PTGFRN, EIF2S3, RPL30, EIF3G, TNXB, XRCC6, RPL18, RPS2, MYCBP, ACLY, SRSF11, PLXNA1, ELN, FBLN1, NID2, STX7, RPL7A, ARHGEF7, MME, UBA2, SCAMP3, SLC25A6, RPL24, CCDC80, SNAPIN, PSMB5, NT5E, MYPN, SRSF4, RPL32, MYBPH, ANTXR2, SLC12A2, TIMP3, COPA, RPL3, RPS15, ATP6V1B2, COPB1, ABCF1, B2M, CTTN, PSMA5, ECHS1, EZR, STX4, RACK1, HADHB, TGFB1, NEXN, HNRNPA3, GARS1, DBI, PFN2, RPL14, PSMD3, LGALS1, AP2A1, SSB, RPL15, RPL8, TXNDC17, ASNS, GBE1, GPX1, SBDS, ATP2B4, ATP6V1E1, YBX3, RPL12, DNAJA2, EHD1, TOM1, TNNT1, MMP2, GSPT1, RPL27A, ADH5, SNX3, RPL6, APEX1, RPL34, EEF1E1, HINT1, FARSA, PAFAH1B2, RPL28, RPL4, RAB14

Column: 12964_2020_669_MOESM7_ESM.xlsx-Diff_genes_heatmap_Ten-Fib_csv-Symbol
Genes (88): ATP6V1B2, MYPN, TNNT1, UBA2, MME, TIMP3, ADH5, ANTXR2, RACK1, SNX3, RPL32, RPL6, RAB14, PSMD3, ATP2B4, HADHB, NEXN, TOM1, FBLN1, RPL27A, FARSA, EIF3G, RPL15, RPL18, STX7, COPA, PFN2, DBI, NID2, GSPT1, SBDS, TNXB, RPL12, SLC25A6, ATP6V1E1, HNRNPA3, MYBPH, SCAMP3, ELN, HINT1, RPL14, SNAPIN, SRSF4, RPL28, CCDC80, ACLY, B2M, PAFAH1B2, NT5E, PTGFRN, GBE1, SSB, ARHGEF7, RPL4, RPL24, RPS15, RPL8, RPS2, RPL7A, SRSF11, SLC12A2, PLXNA1, EIF2S3, CTTN, MMP2, RPL3, XRCC6, EZR, ASNS, TGFB1, LGALS1, PSMA5, MYCBP, ECHS1, TXNDC17, APEX1, AP2A1, DNAJA2, GPX1, PSMB5, RPL34, EEF1E1, ABCF1, EHD1, STX4, COPB1, YBX3, RPL30

Column: 12964_2020_669_MOESM7_ESM.xlsx-Diff_genes_heatmap_Myo-Fib_csv-Ensembl_ID
Genes (332): PSMD3, MAP1A, SCAMP3, ITIH3, RPL8, ECHS1, AIMP1, ACTN1, TGFBI, EIF2A, COL6A1, KLHL41, RPL6, COPA, AGRN, LAMTOR2, NQO1, SPATS2L, GNG12, CASQ2, MMP2, HNRNPK, THBS1, ACTC1, BIN1, EDIL3, RPL23, KRT10, CAPZA1, RPL12, NT5E, FBL, NEXN, RAN, SNU13, TOM1, ATP1B1, ATIC, MAP7D1, CHMP1A, COL1A2, RPLP2, COL12A1, UGDH, PPIA, AKR1B1, IFI16, RPL28, RAB14, TIMP3, PARK7, RPL24, PSMA7, PLOD2, CTSA, DNAJB4, HNRNPL, PARP1, PLXNA1, CAPZB, ALB, GPX1, CCT2, COL3A1, RPL29, RALY, POSTN, FLNA, TUFM, RACK1, CCN1, EIF4A1, DPYSL3, PKM, CFL2, YWHAG, UNC45B, YBX1, ACSL1, RPL14, RPL18A, KLC1, YBX3, STRAP, PSMD8, NPM1, RPL35, ALCAM, GSPT1, RAB7A, PSMC1, DNAJA2, RPL3, RPL11, FLNC, LTBP2, RPL18, PPP2R1A, NOP10, EEF1E1, LMNA, RECK, ABCF1, YWHAE, DBI, ANP32B, GREM1, PFN1, LUM, IGFBP3, RPS4X, HNRNPD, PSMC2, RPL32, MYPN, ESD, SBDS, RPL22, RPS11, EIF2S3, RTCB, PABPC1, MYL11, DHX9, GBE1, COL1A1, SLC1A5, SERPINE2, EEF1G, RPL10, NID2, APEX1, MYBPC1, PSMB5, RAB1B, PRSS23, FLOT2, CRYAB, SEPTIN9, RUVBL1, MFAP4, GC, TCP1, HNRNPH2, ACTR1A, THBS2, TXNDC17, SRSF3, HAPLN1, PGD, MTHFD1, PSMD11, NUCLEOLIN, SRP14, IARS1, RPS14, RPL17, SRSF11, EIF3E, CALD1, LAMC1, COL6A2, YARS1, GART, HNRNPC, STIP1, AEBP1, LARS1, CCT5, ASNS, MYCBP, VAT1, EHD1, RPS3A, ATP6V1B2, CSDE1, CHMP1B, GYS1, AK1, FXR1, HNRNPA3, ILF3, RPL5, RPL13A, RPS25, TXNL1, PSMD13, LGALS1, TNNT1, PXDN, TSLIG3A, DES, EIF2S2, PRDX1, NID1, FABP3, COL4A2, U2AF2, HADHB, SLC25A6, SSB, TUBB6, SFRP4, ANTXR2, HSPG2, RPL15, AP2A1, COMP, COPS3, CCT8, SNTB1, RPS2, DDX17, NEB, UFM1, RPL19, NPC2, TOP1, SRP72, EIF3I, PSMA6, TTN, EIF3G, RPL38, LAMA4, ANXA6, SKP1, TNXB, PA2G4, NAA50, SYNE1, TGFB1, RPS6, TRIM28, LGALS3BP, SRSF4, HBA1, NAPA, H1-3, FKBP4, RPS8, GPC1, TUBB2A, HSPA8, CFL1, EEF1D, ITIH2, RPS27L, PAFAH1B1, ALDH9A1, HINT1, ATP6V1A, EIF3H, RAD23B, RPL30, CCT7, TIMP2, RPL10A, RPS15, FARSA, NSF, FBLN1, RPL4, RPS27, ATP2B4, BGN, YWHAQ, RPL7A, F10, PRKAR1A, RPS7, TAGLN, DYNC1I2, LOXL2, CTTN, TPI1, ESYT2, TNNI1, TNNT2, LAMB1, SNAPIN, PFN2, DCN, ATP6V1E1, TUBA1A, NACA, PSMC6, SNRPD1, NONO, ARHGEF7, XRCC5, VCAN, FUS, MYH3, CCDC80, PGK1, C3, BAG2, AFP, RPL13, EEF1A1, TKT, CAVIN4, PABPC4, TRIM72, HNRNPU, RPL7, ITGA6, AHSG, MME, RPL26, PHGDH, XRCC6, CAMK2D, MFGE8, RARS1, VPS28, MAP4, KIF5B, SHMT2, HSPB1, RPS20, NMT1, FN1, QARS1, CEMIP, ACTA1, CHMP2A, RPL27A, DCLK1, COL6A3, GAPDH

Column: 12964_2020_669_MOESM7_ESM.xlsx-Diff_genes_heatmap_Myo-Fib_csv-Symbol
Genes (331): THBS2, YWHAG, SNU13, ITIH2, ECHS1, COL1A2, ATP6V1B2, PRKAR1A, MAP4, RPS4X, CTTN, CSDE1, RPS27L, TNXB, TIMP2, MYCBP, LAMC1, HNRNPH2, ALB, FBL, DYNC1I2, ANXA6, POSTN, ATP2B4, RPS3A, RUVBL1, ALDH9A1, SLC1A5, TNNT1, ALCAM, HNRNPU, EEF1A1, CFL2, ACTA1, RAB7A, YBX3, CRYAB, PRDX1, YARS1, CCT8, THBS1, RPL17, ATP1B1, TAGLN, SRSF3, EIF2S2, RPS2, TCP1, RPL13, CCT2, ACTC1, IARS1, CCT7, MFAP4, TTN, PSMA7, CALD1, GPC1, LTBP2, RPL35, RPS11, RPL30, PGK1, TPI1, TSLIG3A, TRIM72, EIF3H, SLC25A6, RPL18, ITGA6, LAMB1, RPL26, COPS3, TIMP3, FABP3, MYL11, HSPA8, AHSG, RPS7, RAD23B, PRSS23, HINT1, PARP1, NOP10, BIN1, RAB14, PSMD3, ANTXR2, KRT10, SKP1, RPL4, APEX1, RPLP2, NACA, RPS18, RPL10, COL4A2, NONO, DNAJB4, ACSL1, ACTR1A, CFL1, FARSA, TOP1, EIF4A1, RPS14, COL6A3, CCT5, YBX1, BAG2, RPS27, RPL15, COL1A1, GAPDH, KLHL41, PSMD11, RPS15, TGFBI, CHMP1A, MAP1A, IFI16, ABCF1, SYNE1, COPA, PLXNA1, SERPINE2, VCAN, GPX1, TNNT2, RPL7A, CAVIN4, NPC2, TUBB2A, IGFBP3, CHMP1B, EHD1, RPS8, DCLK1, EDIL3, RARS1, HNRNPA3, LAMA4, GART, ATP6V1A, PARK7, NSF, FKBP4, AP2A1, GREM1, MMP2, TUFM, HSPB1, COL3A1, SRSF11, NEXN, RPL7, FLOT2, MYBPC1, FUS, ARHGEF7, RPS25, NAA50, LARS1, PABPC4, COMP, EIF3E, EEF1G, RPL19, DHX9, SPATS2L, LMNA, CAMK2D, EEF1E1, CCDC80, NPM1, VPS28, RPL14, RALY, CEMIP, VAT1, CASQ2, RPL18A, MME, FN1, HNRNPL, AKR1B1, PABPC1, RPL12, DNAJA2, SNTB1, RPL32, RPL24, PSMC6, XRCC6, CCN1, H1-3, LAMTOR2, HNRNPD, RPL23, EIF2A, LGALS3BP, RPL29, EIF3G, LOXL2, HBA1, PGD, HNRNPC, STRAP, SNAPIN, PFN1, DDX17, MFGE8, RPL10A, ATIC, DPYSL3, C3, CHMP2A, RTCB, NMT1, TXNDC17, RACK1, ASNS, PSMD13, NQO1, NAPA, PSMD8, GBE1, PFN2, GSPT1, TRIM28, RPL11, TOM1, UFM1, RPS6, HSPG2, ESYT2, DES, YWHAE, PSMC2, PPIA, SHMT2, HAPLN1, SBDS, RPS20, SRP14, KIF5B, UGDH, LUM, AEBP1, KLC1, MTHFD1, RPL13A, RPL3, EEF1D, TUBB6, XRCC5, FLNA, SRP72, RPL28, PSMA6, U2AF2, MYPN, EIF3I, AK1, SNRPD1, EIF2S3, PLOD2, PHGDH, HADHB, RPL5, RPL6, PSMB5, AGRN, DBI, HNRNPK, TNNI1, RAB1B, YWHAQ, RECK, TXNL1, BGN, SRSF4, RPL8, GNG12, NID1, COL6A1, FXR1, FBLN1, PPP2R1A, MAP7D1, RPL27A, AFP, LGALS1, NID2, STIP1, TKT, AIMP1, ATP6V1E1, CTSA, NUCLEOLIN, COL12A1, ESD, RPL38, NT5E, FLNC, PAFAH1B1, ANP32B, DCN, NEB, SCAMP3, GYS1, UNC45B, CAPZA1, ILF3, MYH3, RAN, PXDN, PKM, ACTN1, COL6A2, SFRP4, TUBA1A, GC, F10, TGFB1, RPL22, PA2G4, CAPZB, PSMC1, ITIH3, SSB
